Gene lists read by software from the paper's tables and supplementary files (Rummagene). Names were converted to human gene symbols, whatever the organism studied; row order is not kept.

Genes (7): SQSTM1 LAMA5 MYH7 CD68 MAP1LC3B LAMA1 MYH8
Column: JCSM-16-e70085-s001.docx-0-Gene

Paper: PMC12485287
